Source: Rummagene, which extracts columns of genes from supplementary tables. Genes are given as human symbols even where the study used another organism, and not in the table's order.

Genes (10): ABR, CDH6, CSPG4, DYSF, GPR4, PROS1, SEMA6B, TENM1, TK1, XPR1
Column: DataSheet_1.docx-0-Gene; DataSheet_1.docx-1-Gene
Caption: group, compared to the tumor group, the upregulated and downregulated genes were balanced (971,1018; **Supplementary Figure 1A**)  Click here for additional data file

Paper: PMC10579579
